Paper: PMC3261977
Source: Rummagene, which extracts columns of genes from supplementary tables. Genes are given as human symbols even where the study used another organism, and not in the table's order.

Column: ehp.1103454.nxml--Function
Caption: SNPs in 11 genes with ptrend < 0.05 for main effects on prostate cancer [**Table 2**]  Associations between BER gene SNPs and prostate cancer with ptrend < 0.05PNKPUNGAPEX1TDGNUDT1XRCC1NTHL1MUTYHFEN1UNG2NEIL3
Genes (10): NUDT1, APEX1, NEIL3, PNKP, UNG, XRCC1, FEN1, MUTYH, NTHL1, TDG
